Source: Rummagene, which extracts columns of genes from supplementary tables. Genes are given as human symbols even where the study used another organism, and not in the table's order.

Genes (27): AGXT, ANKRD34C, AXL, CPE, CSF3, CXCL10, CXCL8, FOLH1, FPR3, GALNT14, GREB1L, HUNK, IGFBP5, IL1B, IL36RN, LCE1A, MAGEL2, MAT1A, MIOX, MMP1, PI3, PPBP, SAA1, SAA2, SERPINB2, SLC12A7, ZDHHC22
Column: 41598_2024_Article_78777.nxml-Table_1-Gene

Genes (5): CXCL10, CXCL8, GALNT14, IGFBP5, SAA1
Column: 41598_2024_Article_78777.nxml-Table_2-Gene_symbols

Paper: PMC11544018
